Paper: PMC7510109 (part 2 of 2)
Gene lists read by software from the paper's tables and supplementary files (Rummagene). Names were converted to human gene symbols, whatever the organism studied; row order is not kept.

Column: 12864_2020_6888_MOESM1_ESM.xls-Table_S2-Unnamed_5
Genes (1753): PAWR, IVNS1ABP, SHKBP1, IGSF6, SERPINB9, PLSCR1, SRSF5, WFS1, SMIM14, AIM2, CAPNS1, QTRT1, B3GAT2, RNF141, PAX5, CHPF, PKHD1L1, MECOM, CLEC4E, CXCR4, PSPN, PABPC3, VCL, UBE2N, COX8A, SERPINB1, MAP7D1, TAGAP, KDR, CCR6, SNTA1, STX3, CTSH, SIRT3, NCR2, PFN2, LRRC36, OSCAR, ODC1, F13A1, TARBP1, MTPN, KLHL11, CLSPN, TNNI2, CACNA2D3, RGS2, ZBTB16, STXBP5L, VDR, ITM2C, DPY30, SIRPA, HADHB, BTG1, CPPED1, S100P, PGK1, ZFAND5, GGA2, RPS11, NUAK2, LARP6, OSBPL10, PIERCE2, C19orf38, NIFK, PODXL, PPM1K, CDHR5, IFNAR2, MARCKS, RAB31, TKFC, HIP1R, STEAP4, NAP1L1, MX2, SDC1, SCARF2, SOBP, NOTCH1, UBE2D3, C2CD2, ZNF385A, TTC14, WBP4, PCMTD1, NCR1, IGFBP4, SLC1A4, KLRC1, HLA-C, CTSG, TFEB, IFNGR1, IER3, CD44, ARL3, NAPSA, PLD4, TNFRSF8, CCND3, DENND5B, ATG3, SHISA8, ARRB2, JCHAIN, FCER1G, PLCXD2, MCTP1, BNIP3L, CD55, VIPR1, SIGLEC7, ST6GAL1, RNGTT, VIM, NFAM1, PTEN, SAMSN1, ALOX5, SAC3D1, JUP, ANKRD37, NEK6, ITPRIP, SEL1L3, VPREB1, CDC45, TTK, LTA4H, ATF7IP2, DOCK2, B3GAT1, SLC25A32, ADM, ACP5, LGALS3BP, EXOSC10, FPR2, CCL3, CRIP1, RNPEPL1, RAC1, USP13, NFKB2, BCL3, SP140L, HCLS1, GLIPR1, ASB13, CD3D, PTPRK, IL21R, ARPC5, CYBB, AP1S2, RPS13, MGST1, MCL1, TGFBI, C12orf42, YPEL3, AKIRIN2, CXCR3, KRT23, MT-CO2, RAB20, DOCK5, STAT5B, ATP6AP2, PDLIM1, NSA2, HAL, VAMP8, EMILIN2, DEPDC7, GLIPR2, NINJ1, CD33, GRAMD1B, DTX3L, PLAGL2, CES1, TNFRSF13B, PRDM2, GATA2, LIMS1, OAS2, EVI2A, DPYD, UBL7, OSM, C1GALT1, TCF19, PYGL, RAB3GAP1, BTF3L4, KLHL5, LTB4R, TM9SF2, CCNB1, MID1IP1, DNAL4, SPAG9, ARSA, CD24, GNAI3, LDB2, TSPAN1, MS4A1, PEG3, BTG2, ARHGAP24, FCGR1A, MYCBP2, IQSEC1, BLNK, FCRLA, CCN2, CCNL1, DES, SLC43A2, CD48, TLR8, SPATA13, KIR2DL3, NR1H2, BACH2, SLCO3A1, PHGDH, PITPNM2, COA5, GLRA3, HLA-A, BMI1, DLAT, EDEM1, SULT1A1, DPEP2, SLC11A1, ANXA5, GLUL, SETBP1, NBN, MEGF9, DNAJC9, CD36, GCSAM, ACSM3, GRINA, RETN, PDGFRB, AIMP1, CD160, CHMP4B, UPF2, CD37, PPP2R3B, CORO2A, SLC22A17, SNX29, TP53INP1, DDC, USP10, S100A9, PTOV1, ASGR1, TMEM170B, CCNE2, BCL6, SMCO4, GNLY, NDUFS6, H4C3, TRAF4, ARLN, CD3G, HBB, UQCRB, BET1L, ACBD3, TIMD4, FCGR2A, CLPTM1L, CCDC191, TMEM176B, RGMB, CYRIA, GPBAR1, AKAP19, BCL2, CSF1R, GRB2, STXBP2, C1orf162, SDC4, GATA3, CASP4, MTOR, ABCB9, TNFRSF13C, LDLR, BLVRB, NDUFS7, AMT, STEAP1B, CST7, SLC16A3, ACE, CHMP7, ZBED5, GPR160, HGF, SERP1, DPYSL3, MYBL2, ALDH1A1, FBP1, TMEM156, PTPRE, NCF2, CYB5R5, VDAC1, BHLHE41, KIF12, METTL17, ASPM, SULF2, CKAP4, CINP, HSP90AB1, PRDX5, BACH1, GBP2, DGKD, SH3BGRL3, TNFRSF12A, SLC7A7, ICAM2, ARHGAP26, TFRC, PRCC, SUCNR1, GLO1, PIP5K1B, GNB2, SHPRH, JTB, GPRC5D, ESYT2, BTLA, TBC1D8, SCPEP1, CD69, CLIC1, CA1, NPIPB15, HK2, DAXX, PHACTR1, DAPP1, ISG20, LRWD1, RAB44, POLE4, PRXL2A, CD74, ZNF106, COL9A3, ATP2B1, CSF2RA, SPOPL, ABTB1, LAMTOR5, SKP1, COQ4, HEBP2, SLA, LGR4, EOMES, CCSER1, MTSS1, GAPT, ZFP36L2, AQP7, ZNRD2, COX5A, POLR2J, SPARC, MFSD1, PEX39, GPBP1, NAIP, PADI4, RAB11FIP1, EMC9, GMPPB, GOLPH3L, PNRC1, SAV1, HMGB3, NUF2, GRAP, ITGA4, NDUFAF6, ASPRV1, CD247, YPEL5, GAA, PROM1, BCR, S100A10, UBTD2, EIF4B, LRG1, IER2, SNN, LILRA1, ZNF107, TRA, TMBIM6, SLC15A3, TCOF1, PPP1R15A, UBE2J1, NIBAN3, KLKB1, ERP44, NFKBID, NUP98, ARPC3, NFKBIZ, SSC4D, CD27, LAPTM5, PLP2, FXYD5, PLXDC2, CD28, MCM4, IL1RN, CD82, PLIN5, MCEMP1, CHSY1, DNAJC5B, DNAAF1, MS4A7, CYSLTR1, MYO1D, FASLG, CDC42, NPL, MOXD1, PKN1, COX7B, MED31, COX6B1, TMUB2, PAK1, ATXN1, SERPINA1, ANAPC5, ARF5, PLK3, TBX21, STRBP, PLK4, CD84, APOBR, CLMB, VNN1, ANKLE2, CD244, AGPAT2, ORAI2, SSPN, CALCOCO2, DPH3, S100A8, FCRL1, CD300C, CBFA2T3, RPL17, GPD1, JADE3, SWAP70, MRPS16, RNASE2, PLD1, XCL2, MCEE, ITM2B, ATP13A3, CCR2, ANXA1, GEN1, GK, TEFM, GMIP, PROCR, HOXB6, NT5DC2, PRRX1, CCR4, CENPQ, EPX, IL1B, OAZ1, NOP10, SYN1, PGLS, COBLL1, PRDM4, CALR, MOB3B, SLAMF1, LYST, HBE1, PFDN5, LILRB1, SLC35F2, SMIM24, MAFB, FCN1, SH2B2, CD1C, GRPEL1, SEMA4B, TREM1, PSENEN, SELPLG, GPSM3, BCL11A, NCF1, NCOA3, GPR84, CDKN1A, ITGAX, TXNDC5, SOD2, ARPC1B, GPCPD1, UBE2D1, SLC36A4, ZNF367, SYVN1, STK32B, LILRA2, HNMT, APOM, MPEG1, SLAMF6, SELENBP1, TNFRSF9, EBLN2, SLC37A4, NOC3L, EHHADH, XPNPEP2, CCL5, NUDT16, LYPLA1, HDAC9, MN1, RNASE6, MCM10, JUND, TIMP1, CHAC2, CEP120, CFI, NUP88, EIF1B, PILRA, CDCA7L, RHCG, SP100, GFI1, USP15, AP3S1, TRPM2, LY9, ACTN1, PICALM, SCO2, NFIL3, C16orf54, LAMP2, GZMA, TIFA, ZNF860, DERL3, RASGRP2, B3GALNT1, CHTF8, GLDC, ITGA2, FCRL3, OXSR1, CEBPD, CXCL1, MNDA, PTGES, NBEAL1, MS4A6A, TNFAIP2, EZR, ATP11A, EBF1, AGFG1, ISL1, SIPA1L3, OLIG1, COL4A4, CCDC181, POU2AF1, TMEM91, CLTB, WFDC2, AZI2, TPM3, LDHA, PNPLA8, RNF167, OLR1, HSD17B11, TMEM154, CDC42EP3, SGSM3, CKLF, ALG14, SHCBP1, GPR183, CRAT, P2RY13, DDX3X, POMT2, PECAM1, CFLAR, SLC25A38, PRAME, IL17RA, IL12A, TLR10, NGFR, WAS, ZNF581, WDR4, OXCT1, SERPINB8, RUNDC1, C17orf67, CD8A, PADI2, SIGLEC9, PAFAH1B2, AHNAK, NME4, LIN7A, TALDO1, MGAM, COMMD5, SEMA4A, EIF4G2, CCL3L3, TMT1B, SLC6A19, GNG3, VASP, CIMAP1B, TMEM258, NR3C2, PPT1, NXPH4, ITGA5, HLA-DRA, CDC42EP2, SESTD1, EFHD2, SNX10, DHX29, BCL7A, PSMB10, CD40, UVRAG, CA2, BCL2A1, GAS7, DNAJC10, BSG, NIPAL4, GMDS, TPD52, CITED2, ARL5B, MTCH2, FLT3, PCBP1, BRI3, ABCB1, HLA-DRB5, SKA3, ALDOA, KLRC2, OTUD1, SUCO, BIRC3, ACSL3, ADAM19, ZNF90, DPAGT1, SLC7A9, COTL1, HLA-DRB1, TMEM167A, AUP1, CR2, TNFAIP8, SRSF3, CHP1, SCAF4, KCNE3, IRAG2, LYZ, SPI1, CAPG, PARVG, RAD17, RASSF6, ZSWIM1, CTXN3, EHD1, GNAI2, VPS54, MTA1, HERC4, PARP1, TTN, METTL25, TLR2, DIAPH1, CALM2, SPIB, MED22, CD93, SERPINB6, PLPP5, DDX60L, CLEC7A, QKI, RBM47, GZMK, MAN1A1, ALDH3B1, SYNPO, IRF8, HDIP1, CD63, UQCRH, CEPT1, ETS1, PLEKHG7, STAT5A, TOM1, CD5, CD80, MAP1LC3B, LAT2, SRM, BANK1, CD4, STK17B, TRB, MME, PROM2, LGMN, PTGES2, MS4A3, IGLL5, SMDT1, FGD2, TCEA1, CNKSR1, PSTPIP1, RPL22, TNFSF13B, MYC, MAMDC2, PIGR, SNX3, CDK9, LRP1, GPR18, RBMS1, PLAC8, DGAT2, AP1S3, RBBP7, UGT2A1, KMT2C, VCAN, FOSL1, ZYX, STAP1, FCRL2, C9orf72, IL13RA1, BICD1, CXCL8, ESAM, TNFRSF17, RNF144B, E2F5, UTF1, ANK2, TOX, M1AP, FFAR2, IL33R, LGSN, BST1, TLE1, LAMTOR2, BRK1, C3AR1, A4GALT, RELT, PARP15, CD79B, SMC6, XCL1, EEF2, PTPRC, PKIG, SRA1, EIF3F, MMP28, TCF4, VOPP1, LYPD3, SNRNP70, METTL8, PPIF, PRKCB, CEBPE, DMTN, SLC44A1, LRRK2, CTLA4, TNFRSF10B, S100A6, FPR1, MTHFD2L, NKG7, PTP4A3, TYMP, KHDRBS2, TRIM38, SORL1, CD274, PRAM1, GH1, JMJD1C, EGLN1, ALPL, RSL24D1, TRIB1, TACC3, AICDA, GRN, MEF2C, TAF13, CPVL, GNG7, PDE3B, TLR4, GALNTL6, PDE1A, FCHSD2, TNFAIP3, ATP6V0A1, CD8B, PTPN6, LSM6, NQO1, GPC3, ACAP2, EDC4, USO1, CYBA, EPN1, TRAM2, RALGPS2, MZB1, RAB3D, PALM2AKAP2, SMARCD3, UBE2V2, BST2, RPL22L1, CTSD, CCNI, CCR1, RNF103, ATXN7L3, ZKSCAN8, DUSP22, HRK, ZNF714, MUC1, CERS4, RASGRP3, EPM2AIP1, EVI2B, EEF1B2, SPG21, HLA-DQB1, SNX7, THEMIS2, LCN8, ZCCHC7, ASGR2, NME7, ANXA2, NACC2, TCIM, LMO2, NDUFB1, RNF213, NEK8, MPO, TREML1, PTPN14, EFHC1, CUL4B, CYFIP2, BLK, RB1, CSTA, MFN1, LAMC1, GZMB, AHCYL1, IL10RA, FCER2, TAF1D, SLC16A5, TSPO, ID2, PTP4A2, CXCR6, FAM229A, PXK, SIRPB1, CCPG1, RNF149, LILRB3, IFITM2, DAAM1, HHEX, CDCP1, RIC3, SLU7, LITAF, FAM177B, NFKBIE, TRAF3, NEK9, KIZ, TAGLN2, TSPAN13, RNF13, ITSN2, ZNF254, SORD, TNFRSF4, ALG8, NUP214, RAE1, CAMK1D, SIGLEC5, LEMD3, ELANE, IFI30, PYCR1, CD86, ORC4, ASB15, NT5E, QRSL1, AHSP, CD14, SPINT2, STRADB, ARFGAP1, AREG, HLA-DOB, MAP2K3, KLF6, CWC25, ATP2A3, SELL, CLEC5A, KDM6B, DNAJA1, HK3, GYPA, BID, FAM111B, PLEKHF2, TCF3, PSMA4, FBL, ZNF296, SLC2A3, S100A12, ENTPD1, SFT2D1, ACP3, LRPAP1, CASP3, UPK3A, ATOX1, ZNG1E, CTDSP1, CD300E, RGL4, DENND3, CHCHD10, CTSS, GNB5, RUVBL1, LGALS1, HCAR3, ENG, SLC4A1AP, H2AX, ZFP37, NCAM1, BMP2K, CSNK1A1, ATP6V0B, STAG3, IL2RA, PELI1, FOXP3, CFP, SAT2, TOMM7, RAD51AP1, MTUS1, RAD50, RMI2, NDUFA13, CD96, CD79A, LGALS3, ABCG2, SLC2A11, BAX, ENPP3, ACSM2B, TBC1D15, P2RX1, CARS2, CCNB1IP1, SNX27, KCTD9, KLHL14, IGLL1, GMFG, KLRB1, TXN, CMTM7, SH3KBP1, LCP1, IL1A, SNX22, CD2, CIMAP3, CR1, PARP14, ZDHHC21, NIBAN1, SYPL1, TEX9, ASAH1, TPSAB1, POU2F2, PTP4A1, RHOBTB2, GUCD1, RILPL2, KLRD1, AKAP12, RRAGC, GPT2, ADGRE2, PYCARD, H3-5, IL7, AIF1, CDKN3, GEM, ZNG1A, CP, BEST1, KIR2DL1, AFF4, CORO1A, HLA-DPA1, AP1B1, MORN2, TICAM1, SIGLEC14, LRRC4C, CSRNP1, LYRM4, EHMT1, SDCBP, ADGRE1, ALOX15B, CD7, ING5, CDK14, CACNB4, USP2, PNISR, PRELID1, SPATC1L, RNF170, FCGRT, CYTIP, TNIP1, IL3RA, ADAM17, TNFRSF1A, CYP46A1, CDA, ERO1B, TPI1, SLC2A1, TNFSF4, IRAK3, EPOR, COXFA4L3, RTN3, CYRIB, SIDT1, FGD4, LAGE3, MIXL1, SLC22A7, ST3GAL5, NICOL1, RIN3, SHMT2, MARCKSL1, KLRK1, IARS1, MAP3K8, SRGN, RTN4, CSF3R, NKX6-2, TRAPPC8, PIM3, QPRT, IL18R1, KBTBD11, LILRA4, KLRF1, CXCL3, ERP29, S100A11, CD81, TMEM59, IFT57, SLC35B2, DENND11, FGB, CEP295, CD22, IL15, DDX11, FCMR, BASP1, LSM12, CST3, RNASET2, SYTL1, LBR, CFD, LAMTOR1, WNT16, EMP3, ZBP1, CD164, FNDC3B, RCL1, ARHGDIB, AKR1C1, CUX1, VNN2, MYADM, RGS19, FCGR3B, RPGRIP1L, CALB1, STK40, AFF3, SLC3A2, CLIP3, CD163, BTK, RAP1B, NAPRT, SPON2, REXO1, ACSM2A, FKBP8, SLC25A37, NUCB2, ATG16L2, EGFL7, PGAM1, TEK, COL19A1, TSC22D3, KCNN3, SGK1, TXNDC11, SMARCB1, IGFBP7, SLC31A2, USP8, CXXC5, HLA-DMB, SELP, EPN2, ALKBH7, PROK2, RNF25, CD300LF, CASQ1, CNPY3, MYD88, RABEP1, CSGALNACT2, PTGS2, RRAS2, GSTO1, CCDC81, MAML2, PSME1, LYPLAL1, VMP1, STX11, PGD, LILRA5, GLT1D1, POSTN, LAMP1, S100Z, IQGAP1, ANKRD13A, HCCS, CD200, RCSD1, CYP1B1, TCIRG1, INPP5D, C11orf24, NLRP3, ARPC2, STX7, PNP, CNR2, PGM3, COBL, ADAM8, ERN2, ZNF267, ITGB2, ORM1, ABCB4, SKIC3, TIMM9, SOWAHD, CD226, B3GALT6, AIDA, LRPPRC, MS4A2, CAV1, CCL20, CD40LG, SLC2A6, TANK, RIPK2, CD83, SPATS2, ATF1, AVP, FMNL1, ATP6V0D1, BCL2L11, LTB, SKIL, PROX2, MIDN, RASGRP4, MTHFS, NDUFA2, LSP1, UHRF1, IFRD2, APPL1, MAPKAPK3, MXD1, FCGR2C, UBA52, CASP2, TYROBP, NLRC4, ZFAND1, ITGA1, ACAA1, ARRDC1, SP110, CD53, RHOH, SMPDL3A, BAK1, NAA50, ZFP41, P2RX5, CXCL16, ITGA2B, CHPT1, HLA-B, LRRC25, RAC2, MEFV, TM7SF3, SYK, ADK, WARS1, GLRX, PLBD1, ANKRD13D, MTMR11, IFNGR2, FGD6, LY86, ACAD10, EEIG2, PNOC, GCNT1, MSRB1, AHR, COL6A3, INTS15, RXRA, HSH2D, IL7R, CASP1, GABARAPL2, PEG10, IL2, MBD4, CHCHD7, POR, WBP1, NOG, TNFRSF1B, TKT, LILRB2, MACROD2, FGL2, HTATSF1, TM2D3, CCR7, NOD2, CD34, SAT1, ADAM28, HVCN1, GJC2, NUDT6, METTL9, ZNF791, CD1D, TPSD1, MGAT5, ATG101, LIMD2, ZNF92, SLC16A6, TRIM25, MYB, NCOR2, RBP7, ATRX, CXCR5, COX17, KITLG, ANPEP, CLDN10, RAPGEF5, CIAO2A, CRISPLD2, SMCHD1, NCKAP1L, ALDH4A1, IL6, ST6GALNAC4, ZAP70, DYNC2I2, ITGAM, PLEK, SAMHD1, IL6ST, SHTN1, RAB27A, CAPSL, ANKRD44, RUNX1, HLA-DMA, DDX31, TCL1A, SELE, PROB1, DDAH2, TMBIM4, CMTM6, ITGAE, TRA2A, MMP7, HCST, OXR1, PSAP, BCAS4, FCAR, CTSB, NDUFA1, MAN2B1, PCDH9, APLP2, KYNU, CBX7, INTU, IL12RB1, TIGIT, PTX3, CD302, CENPM, S100A4, PRF1, FCRL5, TPPP3, OGFRL1, CCRL2, JAK1, MRPL33, CD38, MPZL1, CHD7, ERAP2, IGF2R, PSEN1, GPM6A, HIF1A, PWWP2B, TRIP11, REPS2, ZBTB32, MRPL24, ARID5B, RNASE3, SCN4B, H3C12, DHTKD1, ECSIT, OLIG2, MEF2A, CSNK1E, SCIMP, ALOX5AP, RASA2, ADGRE3, SERPINB2, CIITA, NFKBIA, MTF1, QSOX1, NADK, NR4A1, CXCR1, LYN, ITGA3, ALDH2, UQCR11, TRPM4, SLC24A4, FKBP1A, KIT, MIMS2, FOXO3, CYB561A3, SC5D, MRPS27, CSNK1G3, GEMIN8, ZNF532, FOSB, DENND10, KLRG1, RAB30, ATP6V0E1, ELF1, CD68, PLAUR, LSM7, IL12RB2, FGR, NLRP12, VPREB3, HLA-DPB1, CCDC50, TESC, UGT8, CCR10, TLCD2, SNX2, CD9, ICAM4, TRMT6, NUDT8, TIPIN, MRPS2, TMEM243, GPAT3, GTF2H5, COX5B, DNAL1, SP140, NCF4, THBS1, PKM, ACTR2, KLF2, ABHD10, TRAF5, EEF1G, DSE, R3HDM4, ZNF143, HLA-DQB2, KCNN4, PRCD, LYL1, ITGA6, SPN, VENTX, PPIH, GNG5, HSPA13, NDUFV3, KDM5D, LIPN, PRR13, DUSP6, PRMT1, RNH1, WDFY4, MRPS25, HYI, CD3E, VPS29, HLA-DQA1, TASP1, RALGDS, DNTTIP2, BAAT, CAPZA2, LAMP5, FCGR2B, ANXA11, SYAP1, COMMD6, MYO1G, HPSE, LCAT, SYNGR2, SEC62, CLEC12A, FA2H, QPCT, KCNK5, CD52, NUS1, AKAP8L, OAS1, LST1, CCS, G0S2, CAST, PCDHGA5, CEBPB, CARD19, AQP9, ALAS2, RABEP2, FCGR3A, METTL22, PRELID3B, BEND5, WSB1, ID3, CPA3, NBPF19, LAMTOR4, IFI27L1, PSMB8, TP53BP2, NAAA, PHLDA2, PSMB7, CPNE5, CD19, ADGRE5, KIAA1586, FBXO3, ZFP36, DMXL2, SSR1, MSN, C5AR1, IL18, MT1E, STAT6, GPX1, THY1, SIDT2, KLF4, SUPT7L, ZNF354C, BTNL9, NKAIN2, CMTM2, KLHL6, HLA-E, FAM3C, DRAM2, NIBAN2, LHPP, HP, CNR1, SUCLA2, VSTM1, IL1RAP, PDXK, NAMPT, ZEB2, NDEL1, SLX4IP, GNS, SERTAD2, TSHR, JAML, LDHD, AGTRAP, COCH, PDCD1, RHBDD1, GEMIN7, CARD16, MCM6, FFAR1, PGPEP1, EIF1AY, ICAM3, PLEKHG1, TAX1BP1, MYO1F, HCK, SOCS3, NUMB, ZNF571, UBE2S, PTAFR, MICAL3, AMN1, DAZAP2, GIMAP4, MPL, PTGDR2, NGLY1, BMP8B, PRTN3, IGF1, KLF13, ENAM, ETS2, CD70, ATP6V1B2, LRRFIP1, TNFAIP6, CAP1, PRODH2, CD47, CLEC4A, RNF130, RPE, MSL3, F3, GCA, APOBEC3A, EAF2, RGS10, NCR3, WIPF1, USP3, NABP1, ANKHD1, FUT8, CD180, EREG, LRRC57, RETSAT, LAIR1, ACSL1, IL2RB, TAF7, TSPAN3, IL6R, ECE1, SDHB, RNASEH2B, DUSP1, LY6G5C, VCAM1, TPSB2, TRPS1, NPM1, LRTM3, BATF3, FBXL5, DPP4

Column: 12864_2020_6888_MOESM1_ESM.xls-Table_S3-Signature_matrix_of_13_cell_types_revealed_by_LinDeconSeq_in_AML_and_Healthy_samples
Genes (863): CDCA7, MYCN, F13A1, ZNF483, GPR171, CLEC6A, TREM1, CD28, GPC5, ZNF860, TAFA2, EPHB4, DNMT3B, CES1, TIAM1, SPRY2, SLCO4C1, CYP27A1, SPATS2L, HDAC7, SACK1D, DHRS11, CCDC175, EPCAM, REG4, GZMH, FBLN7, CDK15, PRKG2, SLC24A3, AZU1, ZBED2, SECTM1, MYOM2, RABAC1, FIGN, XCL1, LEF1, NEDD4L, CEACAM6, H2AC25, ATP6V0A2, FCER2, NOG, GPR87, DSC1, ZMAT4, NEGR1, RIMS3, PMP22, RPH3A, TSPO2, NMUR1, GSTM2, NKAIN2, ROBO4, ELAPOR1, ICOS, DNAJC4, SERPINB10, HLF, HGF, DNAJA4, PNMT, EPGN, RNASE1, MGAM, MB21D2, CD247, KLRC3, IL6, ARRDC4, CST7, CSF1, FREM1, ABI3BP, FOSL1, CXCR2, RPL29, CDH7, S100A8, MAL, HPGD, SCD, DTWD2, PLA2G4A, S100A9, CD160, ANKRD33B, H1-5, EGLN3, PTGES3L, PLEKHB1, IPCEF1, MCEMP1, TNS1, EHD2, ZNF462, LINGO2, TRAT1, EMP1, THEMIS, CD3E, CLEC4D, CCDC138, PARM1, GAL, SLC4A10, TGFBR3, CYP7B1, QPCT, APOC1, TUBB4A, RGS1, SGCE, MS4A2, EREG, NFAM1, HPCAL4, FRMD4B, HBM, H1-10, CCL23, MXD4, GLYATL2, NLK, SAMD3, MPZL2, PLD4, FAM177B, CCR7, BTLA, GNAI1, CREB5, VAT1L, ELOVL2, KIAA0930, HOXB5, ARPP21, OPALIN, CTSL, KLRF1, KIR2DL1, RAG2, TTLL12, IL18, BPGM, ADRB2, LSM7, CD3D, DUSP2, CCL4, EGR3, CLEC9A, ACOX2, KLRB1, IGFBP7, NECAB1, CLEC4E, NRCAM, AIF1L, CAMK2N1, PSD3, ECRG4, MS4A3, TLL2, EDAR, TNFSF4, NMU, LILRA3, PDIA5, CR2, C5AR1, SOCS2, VPREB3, PAICS, HOXA6, PPM1H, CD40, ATP2A3, TMEM98, ANKRD55, NELL2, CXCL16, FGL2, PTGDS, SPMIP2, MPDZ, TRIM58, KCNK5, CRTAM, SLC5A4, COL5A1, RAB44, RAI14, IGLL1, GATA2, RASGRF2, BLK, FAM180B, SPTB, DEPTOR, IL1RN, THBS1, KCNAB2, KLRD1, CD34, CLDN10, CRHBP, FAM124B, ITGB3, PRF1, TOB1, SLC45A3, CDK2AP2, CTLA4, EGFL7, SPON1, FZD2, RHOBTB1, COPRS, STEAP4, MYC, FADS1, COPG2, MRPL53, PBX1, MGAT4A, SGCZ, PRSS3, CCR5, SLC11A1, ZBTB8A, TUBB2A, CD96, ALOX15B, TIMD4, ARSB, EBF1, DTD1, MAFB, AKTIP, DUSP26, UBASH3B, SLC10A5, SEC14L3, POGLUT2, ZNF521, IL2RB, PDZD8, CD163, FKBP9, ELOVL6, SIRPG, ACKR1, PYHIN1, LILRA5, FOLR3, CD27, PLCL1, INPP4B, TCL1A, CDA, RAG1, CPNE5, GPR21, ZNF503, COL19A1, TSHZ2, TRH, XCL2, CALN1, RCAN3, CD200R1, SEC24D, MBOAT4, LGR6, KEL, CMTM8, ITGB4, MYLK, TRIM71, MYBL2, ARHGAP24, HCK, YPEL4, ASRGL1, ETS2, STXBP5, NID2, PAWR, HYAL3, FECH, SHISA2, PLEKHG1, CLEC14A, SLC27A2, FLT3, PLBD1, PAX5, RNF157, FCAR, TST, CCNJL, MN1, CASP3, RUSF1, CLIC3, SMIM5, TNFRSF19, FSCN1, RNASE2, APOE, TTC27, CD72, MAFF, FN3K, LCK, BANK1, CDH2, CCN2, S100Z, ATP1B2, SPINK2, ZNF608, PKLR, RHAG, ERMAP, LDB2, PXDN, CCL3, SLAMF7, TSPAN5, DNTT, SMIM24, MEF2D, LIX1, TMOD1, LMO4, VAT1, TUBB1, TBX21, GPX7, NT5DC2, SPIB, CRISPLD2, C12orf42, HOXA10, EMCN, APBA2, TTC39B, SLC10A4, CD9, CD68, MS4A1, FCGR2A, DSEL, NCR1, ZBED3, AIM2, GRIK4, ITM2C, YOD1, GLT1D1, MYBL1, SELP, CLIP2, FCGR2B, PCDH9, MMP2, PRG2, SERPINB8, TTLL7, PCED1B, STEAP1B, KRT73, RAB30, PILRA, ORAI3, FHIT, SIT1, ELANE, CSF2RB, GCSAML, GNLY, KCNH2, C9orf43, G0S2, GALNT14, ACSM1, CPXM1, PDZK1IP1, AKAP12, FAM171A1, ITK, SLAMF1, KCNK17, DPP4, BNIP3L, PTPRD, IDH2, MNDA, BST2, XPO7, BRI3BP, EPX, SOX6, TEC, DLC1, SLC1A6, MREG, LRP1, SHQ1, SPON2, ACOT7, SPARC, H4C9, AHSP, OR7A5, LGALS2, HBB, SH2D4B, CD79A, TLR10, ITLN1, ERLIN1, VPREB1, LPO, TUBB6, NFIB, OR7C1, CD300E, YIPF2, NCAM1, GXYLT2, NDRG1, CA6, FAM178B, TRAK2, TCF7, ADRA2A, RNF220, IL7R, ADA, ACSL6, GBGT1, CD22, P2RY14, P2RX5, SCML4, LUM, CR1L, CAMK4, PEG10, POU4F1, PRG3, ITGA2B, SPINT1, CA3, CLUH, P4HA2, SH2D1B, CLEC17A, GCNT4, RASSF9, NRROS, MYCT1, DOCK1, RBPMS2, ARHGEF17, CD1C, PDE6G, SDK2, SUCNR1, LRRC70, PAG1, CCR1, SUSD4, AADAT, PRSS23, SLC1A3, LILRA1, FGFBP2, PID1, GNGT2, BCL11B, DCAF12, ABCB4, TGFBI, KBTBD11, PGM5, ACP3, CDC42BPA, RAB32, P4HB, LAT, CPA3, HEMGN, ABCA13, CX3CR1, RGMB, DYTN, SPNS3, H3C12, LRRN1, PNOC, IFNG, HAS2, CDH1, PLD1, PHGDH, FCRLA, SERPINA1, CEBPA, FUT4, TSPAN18, CNTN1, CD14, CA1, RYR3, UGT2B17, SRGN, RBPMS, PTGS1, HBG1, ATM, WLS, SPTA1, SLC37A1, HOMER1, CD248, FEZ1, MME, PTAFR, FSTL1, UBASH3A, LCN6, ARRDC5, TLCD4, P2RY2, CLEC11A, CLEC7A, ATP7B, PRTN3, NETO1, GP1BA, FCRL2, IFI30, BLNK, TNFRSF13C, RESF1, ABO, APOBEC3A, FCRL5, SDF2L1, SLC17A9, DUSP10, IL7, ANGPT1, CD2, TP53INP1, NEFL, CNRIP1, TRIM10, TMEM176A, PTGDR, TNRC18, IL5RA, MEFV, CA2, HBG2, IL32, LILRB3, LAIR2, QPRT, CD300C, RNASEH2C, EPB42, IMPA2, CXCL8, JAM2, TNFRSF17, LRRC25, SLC14A1, SELENBP1, RNF152, GPR176, GNG11, ADAM19, H3C8, SLC18A2, SLFN14, BNC2, PIK3IP1, DOCK9, PPP1R14A, MAP1A, GALNT5, CALR, ZFPM1, NPR3, H1-4, LIPN, RFESD, RBP7, CXADR, MDK, ADTRP, GSTT1, GZMK, PRR16, TRIB2, PGAP4, PDE3B, TK1, RBL2, ANK3, H2AC12, CD6, PTGS2, CCR4, CD3G, STRADB, PRSS1, CHL1, OSBPL3, FPR1, KIR2DL3, LRRN3, FHL2, SLC8A3, BACE2, SLC24A4, LDLRAP1, CFH, CD180, B4GALT6, FCRL1, CCL5, NUCB2, VSIG10, PREX2, RARB, NCALD, CD19, OXLD1, NR4A3, TMT1B, SLC2A5, CMKLR1, MPG, DSP, NKG7, SHISA7, EEIG1, FHDC1, PTPRCAP, SLC2A10, CD8A, GPA33, SYNPO, FASLG, MS4A6A, ST6GALNAC1, TIFAB, MND1, MED12L, GZMA, THRB, TNFRSF21, DTWD1, NREP, TMCC2, HMOX1, CHST12, TC2N, PRKCA, TIMP3, RASSF8, SYT1, TPSAB1, TGFBR2, CLEC2D, HEPACAM2, KRT1, CXCR1, UGT8, AQP1, APOLD1, MMRN1, GPR15, FAXDC2, IL33R, SIRPB1, STAR, KLHL14, RHD, KIT, BMP6, PKP2, HPGDS, CRISPLD1, RPS19, WDR49, ETV5, C1orf105, FGD5, CHRM3, OSBPL10, ALDH7A1, FAM89A, GYPE, AMIGO2, ENPP3, MPPED2, NYNRIN, LPCAT2, PPBP, CNR2, CRACD, VAMP5, TRABD2A, SEMA3C, MEX3B, CNTNAP2, FANCG, ICAM4, PPP1R14B, CD93, CTSG, NIBAN3, SULF2, ANGPT2, CCND1, IRF8, RUNX2, PDZRN4, KMO, VWF, IGSF6, MPO, MECOM, LTBP1, TOP2B, SIGLEC9, FADS2, CHST15, SIGLEC12, TBC1D4, NR4A1, NR3C2, C2CD2, HHIP, MAN1C1, CAMSAP2, SPTSSB, NPY, GPM6A, ELMO1, GATM, AQP9, SULT1C4, AKR1C1, EOMES, SMAD1, RHCE, CRYM, HBA1, TCEA3, FCER1A, OCM, MGST1, CHMP4C, FCRL6, TNFRSF13B, ACY3, ILDR2, ZNRF1, GRAP2, IL2RA, TOP1MT, IGIP, SLC38A11, CRYGD, ZNF683, MEIS1, UGT3A2, CD8B, FPR2, DTHD1, PF4, FBXO32, AOX1, SLC25A37, PAQR9, MFGE8, ABCD2, UBXN10, ARK2C, PLEK2, CD7, HAL, RPS15, KLRC1, UCHL1, RASGRP3, FCGR3A, CXCR5, S100B, HBD, KLRC2, PLA2G7, GSTA4, RALGPS2, EGR1, AMIGO1, PLCH1, NPAS2, ADAMTS3, HMHB1, CTSE, GZMB, ZNF595, ABHD4, CD320, IL18RAP, TIPIN, S1PR5, MYL4, NRG4, SYTL2, AXIN2, OCLN, WNT7A, ART4, DNM3, CD5, CLC, LILRB2, MPL, DYNLT5, HDC, KIR3DL2, IGLL5, OXNAD1, SCN9A, CYP1B1, FHL3, TFR2, GPR155, DLK1, PPP2R2B, LIMCH1, KIR3DL1, SPOCK2, TM4SF1, SNCA, KIF5A, BMERB1, AEBP1, TMEM176B, RNASE3, CXCL2

Column: 12864_2020_6888_MOESM1_ESM.xls-Table_S8-Differentially_expressed_genes_DEGs_revealed_by_DESeq2_between_SubgroupA_and_SubgroupB
Genes (903): ELANE, SPINK8, LY96, CXCL9, SLC11A1, CHAT, CLIP4, LRP2BP, KLK1, TFF3, DNER, FOXL1, MECOM, GRB7, MS4A14, TRIM36, HPSE, NR5A2, OTOF, PPP2R2C, RGCC, SPX, MAFB, CD109, B3GNT7, SOWAHC, COL1A1, PTPRG, ACTL8, SOCS2, ENOX1, RBM11, DNTT, PLXNB1, IL12RB2, ZSCAN23, MMRN1, TMEM273, ITGB3, RTP5, GFI1, PECR, P2RY12, CRACDL, LILRA6, KCNH3, PPARGC1A, DOCK1, SGMS2, MYBPC1, ZMYND15, CEP15, DKK1, CRYM, GABRR1, INPP4B, RTN1, LOXL1, STOML3, IFIT2, KCNJ16, ALPK2, ATP12A, HPSE2, CTSG, SIGLEC7, CYP2E1, RNF144B, M1AP, RGS6, MYCT1, LGALS2, GPR12, ITM2C, PTPRD, CLEC4C, GDPD4, GULP1, MYLK, ADAMTS1, DDIT4, SULT1C2, NEO1, CFD, ARNT2, ASXL3, KCNE5, EEF1A2, GBP4, GJA3, FGFR1, NDFIP2, TMEFF2, IGFBP2, CLEC2B, CEACAM16, ZNF703, DLL3, ADAMDEC1, OR4N4, CELA3B, ADGRF1, ELOVL7, ADAMTS5, SYT1, VWA2, SLC16A12, TSLP, SPOCK1, CD36, IL12B, UMODL1, DCSTAMP, NTNG2, F2R, BCL2A1, TIMP3, LILRB2, GRIA3, SLC29A4, TYMP, BCL2L10, LRFN2, MOCOS, TMEM132A, ELFN2, NUDT10, SDC3, RETN, FHL2, MDFI, DLG3, KLRG2, UGT1A9, PRSS3, VSTM1, RBPMS, CHST15, KCNQ2, SPON1, OR4M2, HOXB7, ASGR1, SYCE1, NRXN3, ADAMTS15, MPZL2, PTGFR, WSCD1, SASH1, MICAL2, HRH4, NCAM1, PTGER3, VIP, CD274, MMP16, PURG, LOXL4, GPR153, CALN1, CAVIN2, TSPAN6, SIGLEC16, TNFSF10, SH3TC2, CLIC2, S100A9, FGR, IGLL1, TLE1, TMEM169, FER1L6, HAPLN4, SIGLEC11, SAG, PGM5, PGPEP1L, GIMAP8, C2, KCNMA1, POSTN, AGRN, LILRB3, PLS3, SNORC, LTF, IGSF11, HK3, CNIH3, LINGO2, CXCL16, TRPM6, PRODH, SDK2, IL5RA, MMP14, SLC10A2, GRIK3, GNGT2, UBXN10, AOX1, TDRD9, PLAAT5, TMTC1, USP18, MS4A3, IER3, COL4A2, LILRA4, C1QC, CAV1, TREM1, NLRP12, ESRRG, CEBPE, ST6GALNAC5, ACOX2, LAMP5, CXCL10, RBMS3, GFRA3, ZNF488, CNTN5, C3, ANGPT1, VNN2, GDF1, METTL27, CLEC4A, LRRK2, FGF9, KHDRBS2, DSG2, BLNK, CHI3L1, GBP2, DCLK2, NR4A1, NAMPT, DNAAF3, SMPDL3A, MARCO, CTSL, BCL6, TRPC1, THRB, CMKLR1, NKD1, TDRD6, SLC15A3, BRINP2, CCR5, C1orf116, SRPX2, SLC6A12, TNFSF18, MYBPC2, LRRC32, LAMA3, POU4F1, EBF3, PRSS12, RGMA, ATRNL1, GLIS3, MPP7, PALM, SH3BP4, ALK, LOX, ITGB4, MED12L, EGLN3, OXGR1, SECTM1, TBL1Y, PIK3R2, LEP, LAG3, PRSS2, IL15, INSYN2A, SEMA3C, PLEKHG4B, STXBP1, NAALADL1, SLC8A3, ABI3, HSPA4L, TKTL2, GSG1L, SLC9A9, CACNA1C, SAMD4A, UGT8, SYTL4, ZC2HC1A, MAG, BLID, LILRB1, KNDC1, SLC26A9, TRH, CCNA1, SERPINA1, PCLO, GATM, CLDN22, CHRNA6, CLDN4, CEP126, TAFA5, S100B, GABRE, CCR1, KRT17, C1QA, FGD5, DDIT4L, STEAP4, VNN1, ST14, ITM2A, HTR7, TMEM121B, PRSS48, ENAH, TUB, ADRA2C, LIN7A, PDE4A, CYP46A1, CYP4F3, CMTM5, FGF13, ODAD3, HTR3B, LMX1B, CNBD1, CD14, CLEC2A, TBX1, PGBD5, MRC2, NOVA1, ITGB6, ADGRE3, CORO2B, GZMB, KIR2DL3, CYP2C19, PTGR1, CREG2, MSMB, FMNL2, ROBO1, LY6G6D, SIX4, RASGRF1, HMGA2, HFE, FFAR2, VSTM4, CLNK, CACNG4, PZP, IFIT3, HHIP, SERPING1, CPA3, SLCO1B3, USP6, P2RY2, AFF2, TEAD4, GIMAP4, MMP7, SLC7A7, CEACAM8, CAPN6, AMHR2, UROC1, GGT5, C4BPB, TTC39B, PALLD, CTSV, HES3, CLEC11A, CA3, ECE1, SHH, PDCD1LG2, NCF2, CRACR2B, CLEC9A, PCDH12, LRRC25, PEG10, RASD1, AQP10, UNC5A, SKIDA1, F2RL1, GNG11, CD300LD, NKAIN2, ROPN1L, ALDH1A1, ADGRG6, MYO7A, MARVELD2, EDN3, DOCK3, FOLR2, TAMALIN, MISP, TRPS1, CT45A5, PRDM16, PDPN, NEURL3, LTK, RGS9BP, JCAD, DACH1, TACSTD2, ABLIM1, VDR, THBS1, CLIC6, ZBTB7C, TBC1D12, CATSPERB, SYN2, C1QB, CLEC5A, TWIST1, CYP1B1, DEUP1, TNFRSF1B, ZNF474, KCNJ11, LRAT, IGDCC4, SLC16A6, NPL, KCTD12, PPP1R9A, TEX101, LAMC3, CDH24, GIPC2, IRX6, CIMIP2C, IFNL3, OGDHL, HOXC5, NUDT11, PRRT4, ANXA8L1, TMEM176A, PHEX, CYP2C18, MX1, CXCL11, IL17RE, HTR1F, PNCK, TMEM255B, COLGALT2, HORMAD1, FST, HIF3A, SNX25, CYP4F22, FIBCD1, SGSM1, LRP3, SETBP1, LDHAL6B, SORT1, SRC, SIX3, DSCAML1, IGF2R, BEX2, STEAP1, SPRED1, UST, GRM4, TDRD1, IFI30, FGD4, PLA2G4C, DTHD1, RUBCNL, FGD2, SCGB3A1, PRICKLE2, FCGR3A, KCNJ3, SYT15, BCL2L14, P4HB, AKT3, SIGLEC9, SLC41A2, ASS1, CYP4F11, PDK4, PLCB4, CALR, PATE4, GAREM1, SLPI, TMEM252, MAP7D2, P2RY14, TBX4, GASK1A, NCMAP, LDOC1, SLC22A1, WNT5A, CLTCL1, NCR2, MEF2C, CD300LB, PPP1R27, ASPG, PRXL2A, FPR1, PREX2, CDH23, JPH1, CYB5R2, GRID1, WIPF3, RASL10B, CHRDL1, PLPPR3, TEKT2, FREM1, AIM2, MST1R, EFCC1, EPHB1, CHMP1B, COL23A1, GPT2, PGA3, SDC2, SLC22A17, PRKG1, TGM5, NETO1, WWTR1, GPRIN3, PTGDS, OAS2, SLC9A3, MST1, CPNE8, ASTN1, TNFRSF4, GIMAP7, ABCB11, ST8SIA5, PGC, SCAND3, KIF26A, PCBP3, HMOX1, SEC14L5, LY6G6F, TMEM52B, PRG3, COL5A1, CD1D, USP44, UGT1A10, CDH6, ABCA9, RNASE3, PACSIN1, SOD2, NKX3-2, UGT3A1, VCAN, CT45A2, LILRB5, AZU1, ADGRD1, FGL2, C5AR1, ARHGAP6, MRAS, SLC7A3, SLC24A3, ABCC3, BCO1, TMSB15A, SRGAP1, ST6GALNAC1, SLC37A2, ZFPM2, MYBPHL, ANKFN1, GLUD2, MPO, CRHBP, MPEG1, SIRPD, FOXF2, ZNF532, CD86, SLC13A5, CCN2, SIM1, CD300C, H2AC25, CST7, PTK2, DOK6, CHRM3, PLAU, RBFOX3, SLC51B, OASL, KRT16, S100A12, DMKN, REG4, C1QTNF7, TLR5, NEXMIF, MFRP, KRTAP17-1, HNMT, MORC1, GPR87, FIGN, HLF, L1TD1, BATF2, G6PC1, HOOK1, F3, MYO18B, CLEC7A, SYT17, WFS1, INPP5J, GPBAR1, FAM184A, SCN3A, TMEM176B, CERCAM, FHL1, CRISPLD2, DLX4, OLIG2, MYT1L, EFEMP2, LYPD5, ADAP2, COBL, IRX3, ASAP3, GASK1B, CX3CR1, EFNB3, LDLRAD3, CASP5, SLC38A3, ABLIM3, SPATA18, CCL2, CARD16, AKR1C2, RAB3B, RAB27B, TLR8, TBC1D9, TBC1D8B, MPPED2, L3MBTL4, SLC35F3, ASIC1, IL2RA, RRAS, TIPE3, NRIP1, CTSW, CHD5, KCNJ15, MSR1, DOCK9, TNNI3, MLLT3, INA, RASL12, SLC43A2, PF4, CPED1, SLC34A2, SGIP1, SELP, PTGFRN, KAZALD1, JAML, TNFRSF18, SHISA4, LRP1, PCDH17, CDON, RGS2, KBTBD12, VEGFA, GPR142, APOBEC3A, GPC3, FAM171B, ANO2, CD163, DNM3, CYTL1, NNMT, CHST8, MSLN, PEAR1, VWF, ANOS1, HOPX, KIAA1210, IL10, MTUS2, NAV3, UGT3A2, AFAP1L2, ACSM1, SLC28A3, SLCO2A1, ADAMTSL2, INSC, NINJ1, TRIM7, CALCRL, FBLN1, JAM2, AQP9, MYRF, KCNT2, CDKN2B, TNFRSF8, KRT7, OR10H1, S100P, SLC4A4, IL22RA2, XKR4, RTN4R, GRB14, SLC7A10, TREM2, ANXA3, TEX55, MLNR, RASSF6, LPO, GLI3, TMEM200A, ADGRE1, IRX5, CILP2, ENAM, HEG1, SLC18B1, GABRA4, PPBP, EPB41L3, XCR1, MMP2, COL27A1, CPAMD8, SSTR2, EXOC3L4, ERC2, C1QTNF4, IL1R2, FAT3, TRPV4, SPINK2, OSBPL6, CHMP4C, ETV7, NKAIN1, NLRP11, LRRC7, WNT11, AZGP1, EPX, IFI44L, SLC25A27, STAB1, CD300E, SIGLEC1, ADGRB3, AMBN, FAM169A, FXYD1, FCGR2C, MS4A4A, PTX4, FAM20A, GDF15, FRK, GREB1, CTSS, PPP1R1C, PCSK5, JAKMIP2, MGAT5B, FTCD, KCNIP1, B4GALNT4, LILRA1, EMILIN1, TLR7, POPDC1, IGF2BP3, LIMCH1, RBM47, KCND3, OPALIN, ZBTB38, SYCP2, MYO3B, RASGEF1B, GBP1, MEFV, DNM1, EPSTI1, IL23R, AMELX, PRTN3, EGF, CCDC3, HGF, FCN1, SSC5D, LGALSL, QRFPR, FBN3, ESR1, TAAR1, SCN2A, WWC2, C1orf141, SALL2, CNNM1, UNCX, ERAS, LGALS12, COL2A1, PTGER1, EXPH5, FN1, CARMIL1, GNA14, FPR3, AASS, ENPP1, GSTT2, OAS1, LILRA3, UGT1A8, DLGAP2, SPATA31E1, PID1, KCNE1, ITPKA, XIRP2, TPSAB1, TLL2, NFASC, MYOF, KCNJ2, ST18, TCF4, LILRA5, SERPINE1, BEND7, NDFIP1, CPA5, IFIT1, GXYLT2, TGFA, NCF1, PLD2, SLC8A1
